Paper: PMC10878794
Gene lists read by software from the paper's tables and supplementary files (Rummagene). Names were converted to human gene symbols, whatever the organism studied; row order is not kept.

Column: mmc2.xlsx-Table_S1-Unnamed_2
Genes (12): POU5F1, CCR5, ITGB2, BTK, HSP90AA1, IL2RA, HBB, ACTB, VEGFA, GAPDH, FBL, PPP1R12C

Column: mmc2.xlsx-Table_S2-Unnamed_4
Genes (6): PPP1R12C, F8, FBF1, HBB, ACTB, NCOR2
